Paper: PMC6849647
Source: Rummagene, which extracts columns of genes from supplementary tables. Genes are given as human symbols even where the study used another organism, and not in the table's order.

Column: oncotarget-10-6526-s002.docx-0-Gene
Caption: genetic alterations by tumor type was also assessed (Figure 2, Supplementary Figure 1, and **Supplementary Table 1**)
Genes (163): MUTYH, NFE2L2, ERBB2, FGF6, JAK2, KRAS, PBRM1, MDM2, IRS2, ZNF217, ZNF703, GNAS, PTCH1, FAT3, CSF1R, BCOR, CHD4, GATA3, BACH1, PTPN11, EMSY, SPTA1, CCND3, FGFR1, RNF43, ERBB3, TRRAP, PPP2R1A, SPEN, FGF19, MED12, AXIN1, FAS, ARID2, BAP1, ATRX, KAT6A, BRIP1, PRDM1, BRCA1, NF1, RNF11, BRCA2, ABL1, RPTOR, RB1, AKT2, CREBBP, TSC1, CDH1, PTEN, BCORL1, FGF4, RUNX1, AMER1, IGF1R, CDKN2B, DNMT3A, PRKN, CDKN1B, EGFR, CTNNB1, CDK6, CCND2, NOTCH3, PRSS8, DNAH2, APC, CDK4, MTOR, PIK3C2G, PRKAR1A, KDM6A, FGF3, MITF, ATR, MEN1, EZH2, CTCF, NF2, TSC2, NCOR1, FGF23, MAP2K1, MAP3K13, LRP1B, ARNT2, PALB2, DAXX, AR, ASXL1, KDM5A, NRAS, AXL, NOTCH1, SOX2, EP300, GRIN2A, MET, SMARCB1, CASP8, SETD2, FGFR2, PIK3CG, PIK3R2, STK11, APCDD1, TOP1, SF3B1, MYC, FHAD1, ARID1A, INHBA, IKZF1, BARD1, BCL2L1, CARD11, SMAD4, ARFRP1, TERT, XRCC3, SMAD2, CDC73, FBXW7, CRKL, FLT3, MSH2, RAF1, CCND1, CHUK, TET2, FANCA, RAD50, MECOM, EPHB1, CDKN2A, CCNE1, FLT1, ALK, STAT4, ESR1, PIK3CA, TP53, AKT1, MAP3K1, CDK12, PIK3R1, BRAF, TTK, NOTCH2, SMARCA4, ATM, CIC, FAT1, NOTCH4, HRAS, CTNNA1, ERBB4, FGFR3, FGF12, NUP93, CHEK2, EPHA5
